Paper: PMC11143789
Source: Rummagene, which extracts columns of genes from supplementary tables. Genes are given as human symbols even where the study used another organism, and not in the table's order.

Column: main.nxml-Table_2-Antibody
Genes (5): CASP3, MMP13, BCL2, ADAMTS5, ACAN
